Gene lists read by software from the paper's tables and supplementary files (Rummagene). Names were converted to human gene symbols, whatever the organism studied; row order is not kept.

Genes (29): RANBP9, TUBD1, ASPH, ID2, SPRING1, SH2D2A, MPRIP, CLIC5, SDR42E1, RAB3GAP1, CEP85, ZC3HAV1L, CD4, PBXIP1, SPHK1, MRGBP, ITPK1, TMEM38A, DMRTC1, ELOVL5, INPP5A, G0S2, ZNF467, SH3PXD2A, CDCA7, TFAP2A, LEO1, KCTD15, FAM216A
Column: es3c09148_si_001.pdf-2-Unnamed_1

Paper: PMC11112755
